Gene lists read by software from the paper's tables and supplementary files (Rummagene). Names were converted to human gene symbols, whatever the organism studied; row order is not kept.

Genes (5): SLC12A1, SLC12A2, TYW1, GLRX3, TRAF3IP2
Column: mmi0093-0317-SD1.pdf-28-Gene
Caption: 1.7 μM BPQ resulting in ∼ 50% growth inhibition at this elevated copper concentration (**Fig. S1**)  Supporting Information

Paper: PMC4149784
